Paper: PMC9971187
Gene lists read by software from the paper's tables and supplementary files (Rummagene). Names were converted to human gene symbols, whatever the organism studied; row order is not kept.

Column: main.nxml--Biological_Sample
Caption: component in certain COPD patient groups provided that an adequate bronchodilation is in place (**Table 2**)  Genes involved in PDE signaling in COPD in different biological samplesADIPOSE TISSUEIKBKAPMADDMAP2K4MAPK8NFKBIATRAF2BLOODDNTTIP2GDAP1IL6RLIPE (HSL)MMP2MyD88PPP2CBRASSF2WTAP (Wt1 Associated protein)LUNG BIOPSYIL6PPARGRAPGEF3 (Epac1)RHOARORGSTAT3TGFB1TNFPLSAMAMMP9SERUMHealthy controlIL17AIL1AIL2SPUTUMIL18IL1B
Genes (25): PPARG, NFKBIA, DNTTIP2, IL2, MAPK8, IL18, MMP9, MMP2, TGFB1, PPP2CB, IL1A, TRAF2, IL6, TNF, RORC, IL17A, IL6R, MAP2K4, RHOA, RASSF2, MADD, ELP1, IL1B, GDAP1, STAT3
